Gene lists read by software from the paper's tables and supplementary files (Rummagene). Names were converted to human gene symbols, whatever the organism studied; row order is not kept.

Genes (5): CXCL2, CCL4, FUT1, CCL19, CCL3
Column: ijms-25-01383.nxml-Table_2-Gen; ijms-25-01383.nxml-Table_3-Gene

Paper: PMC10855842
